Source: Rummagene, which extracts columns of genes from supplementary tables. Genes are given as human symbols even where the study used another organism, and not in the table's order.

Genes (5): ATP5PF, F2, F3, F5, F7
Column: f1000research-14-183289.nxml-Table_2-Formulation_code; f1000research-14-183289.nxml-Table_4-Code_of_beads_formulation

Paper: PMC12485330
